Paper: PMC9051620 (part 1 of 5)
Gene lists read by software from the paper's tables and supplementary files (Rummagene). Names were converted to human gene symbols, whatever the organism studied; row order is not kept.

Column: mmc6.xlsx-A_H3K4me3_subsets_ESFnor-hyp-Broad_ESFhyp
Caption: NUAK1, NDRG1, and SGK1 and angiogenesis or fibrosis (RARRES2, SERPINE2, S100A10, TNFSF4, and ACTA2) (**Table S5**)  Table S5. H3K4Me3/transcriptional status intersections with endometrial disease dataset analyzed with Fisher’s exact test, related to Figure 2
Genes (499): MICA B4GALT2 PDGFRA F3 CDKN1B SPRY2 KCTD9 ZEB2 TAF8 SEC31A C1orf198 HNRNPUL2 ELOC AMIGO2 VASN FOXL2 DEPDC5 CBX3 CPEB2 ZFAND5 DBNL BAZ2A MSX1 METRNL PBLD MEIS1 ID3 RGS19 PPP1R14B PML TMED2 ARID1B ARSJ HS6ST1 PCDH18 DNAJB14 MORF4L1 DVL1 ID2 RTN2 HDAC7 CBS PRKAB2 ITPKC ING1 AMOTL2 DNAJC8 ILK DUSP1 AR ZFP36L2 SEC61B CBLB RPL36AL IRS1 HEXIM1 PAWR TRIO SLC39A1 LHX9 FLI1 TRHDE SAMD4A BHLHE40 KCNE4 PDGFA ARF1 ADGRA2 CD151 PXDC1 ZBED4 GREM1 IMP3 ZNF703 EIF4G1 ENO1 ZNF292 MYL12B UBE2B SCARB2 GLIS3 NAB2 GLS DDR2 FOSL2 LDB1 COX6B1 TRAM2 NFKB2 THRA CTTNBP2NL GABBR1 NPM3 PURB UGCG FBXO33 NUTF2 SLC9D1 EMC9 TACC1 LOX FOXO3 BCLAF1 PRIM2 QKI HIC1 ENAH RIPK1 ZNF839 ZBTB7A CDK6 FAAP20 PDE4A ZC3H12A SDC4 H1-0 TLE3 CBX4 RBMS2 GLRX PPP1R12A PPP1CB UBE2R2 FST DAB2 NDUFS2 EMX2 INHBA HOXA10 SLC25A25 FLNA THBS1 ARID5B NSD3 CALM2 IFFO2 NRP1 COL12A1 COL4A2 PRRX1 RGMB OSR1 CDV3 PSMA3 SKI FLRT2 MEIS2 ACTN4 EHD2 BAG4 RPS2 UBE2M ST3GAL1 PPP1R15B EDIL3 TMEM50A TUBB CSRP1 LHFPL6 BACH1 CLIC4 CRIM1 LACTB2 TMBIM1 EPHB3 TSC22D2 HTR2B PHF23 PRDM1 S100A10 UNC5B BBC3 ARHGEF2 G6PC3 CDC42EP3 MEF2D IFFO1 EP300 RASSF1 LTBP2 NAF1 NR3C1 ARHGEF17 HDGF HOXD10 CILK1 SERTAD1 PBX1 MRPL34 FGF9 TNFSF4 KAZALD1 WEE1 PLCD3 FOXF1 ZBTB2 CKS1B NUAK1 CLK1 CUTA SETD2 CPED1 SERPINH1 IMMT COL5A1 CD248 TP53RK ERCC1 KDM2B TAOK3 TRIB2 PURA NDUFAF3 RECQL4 CLEC11A RPL14 SMAD7 CBARP IRS2 ELL2 BCL6 RPS18 ARID1A IFIT3 SEMA5A CACNB3 SNAP23 SRSF3 VGLL3 PLXNB2 ZNF524 GZF1 MAT2B FLNB EMP3 SPTAN1 ATOSB KLF7 LRP1 BUB3 ZNF503 BAG2 CFL1 MAN1A2 NADSYN1 LCMT1 SIN3A ITM2B PIP5K1A NLK MSL2 FMN2 ARHGAP21 ZNF34 IFITM1 FGF2 TPRN GDF6 UBE2E1 EXOC8 OSBPL3 TLCD2 PRSS23 HSPG2 SMARCD3 IGF2BP3 COL1A1 PKM GIT1 NHERF2 BTG1 SATB2 MMP17 BMI1 TRIM8 PLOD2 GJA1 TIPARP TGFB2 H3-3B PLCXD1 TSC22D1 AXL ASPH TSEN15 CEMIP2 BAHD1 MARCKS NOG GBF1 ICAM5 MTMR4 PDLIM5 FOXL1 HNRNPC MYO1C BOK SH3RF1 TMEM179B RPL5 MNT CD44 GADD45A VCL MYL12A STARD13 CEP170 SPRED1 SKP2 HSPA2 SMC5 PTCH1 HDDC3 PKD2 TWIST2 METTL5 TCF7L2 PCDH7 SQSTM1 ZFP36 SBNO2 PRDX6 PCGF2 SP1 HSPA5 IER2 EXT1 TPM2 TRAF7 MAFK UACA LDB2 GAPDH RTN4 CDKN2D ST6GALNAC5 GATA2 ANXA5 DGKA SLC38A2 ZFP36L1 TYMP ZNF655 SOS1 RNF26 SECISBP2 SNAI1 FZD7 SLC2A1 PARD3B NR2F1 IMPDH1 BRD2 VIM RACK1 RBMS3 TNFRSF1A HOOK2 COL1A2 CDK5 LMO4 PTMS CDH11 FOXC1 IGFBP7 FRS2 VGLL4 FZD2 ALKBH5 SMURF2 TOR1AIP1 HNRNPD NRIP1 PTGR3 IGF2BP1 CREB3 HOXA6 TEAD3 ACTG1 CLIC1 H2AJ MYC EEF2 TNS2 CCAR2 ZYX FTH1 ZNF281 PLAAT3 CCN1 ZEB1 RPLP2 TGIF1 UBC ITPRIPL2 MTDH STIP1 AHDC1 FAM89B BAG3 GNAQ MYH9 DOCK7 ARID2 CAV1 HOXD9 MAP7D1 OXTR KLF6 SERPINE1 ADM FBN1 RRAS LOXL1 ZNF580 EZR DDIT3 CORO1C BRI3 DIPK2A SQOR LTBP4 SPSB2 SPRED2 SSR3 FOXC2 TM9SF2 KLF4 HNRNPA1 DNAJC4 CTDSP1 TPP2 OSR2 KCNK6 TMUB1 CBX8 CNN3 SPIRE1 ZMIZ1 CREB3L1 HAND2 ANXA2 PER1 ITGB1 NIBAN2 ZNF217 NEK7 FRMD6 MAP4K3 IRF2BP2 GLI1 IGFBP5 CSRNP1 KLF16 RASA4 GOLIM4 NFIA SETD1B NFE2L1 SALL1 EML2 ZBTB25 ANKRD13A CCDC80 FRMD8 GCLC SKIL ACTR3 ZFX PCDH10 CCND2 ACADVL ITGA5 PPP1R18 PIEZO1 GATA6 RAB23 KDM6B TNRC18 KIRREL3 CCND1 KDM5B KIAA1191 BDNF HIF1A MLLT11 CPT1A PLEKHH3 RASAL2 TLE4 MYOF COL3A1 EEF1A1 ZFHX4 AHNAK FUBP1 HSF4 INTS7 CDC42EP4

Column: mmc6.xlsx-A_H3K4me3_subsets_ESFnor-hyp-Extension_ESFnor_hyp_112; mmc5.xlsx-E_4_lists_ESF_ESFhyp_TPM2cut-Extension_ESFnor_hyp_112
Genes (112): PIP5K1C UFM1 ITGBL1 NRG1 TNK2 GPI PDK1 PIEZO1 NUAK1 JDP2 CRLF1 DDIT4 EGFR AFF1 S100A10 NOTCH2 IGFBP7 NDUFA12 PGK1 MEX3B SKIL RARA PCDH10 RUSC2 MORF4L1 NDRG4 FRYL STXBP6 FZD8 SGK1 PKIG RNF220 SLIT3 CACNA1A TXNIP KCTD15 MAT2B JAZF1 SH3PXD2A TIMM13 ARHGEF2 ANKFY1 PDLIM2 NAF1 SERPINE2 FBXL22 BHLHE40 WDPCP SESN2 EMP3 REXO2 RARRES2 FAM180A TMEM45A STK38L TM2D3 SEC24D ZFAND1 PLXND1 AUTS2 PHGDH KCNH1 TNFRSF19 MEF2D ISLR GLI4 PRSS23 ITGA11 TRIM32 ANKRD37 RRAGC SHROOM3 ASTN2 WRAP73 CDK6 DEPP1 COA1 TNS1 LOXL1 DVL1 ARID5B COL16A1 MAD2L2 TEAD3 ACTC1 PLOD1 NDRG1 MNT LPP TNFSF4 CLEC3B FADS1 BMP1 POFUT4 ZBTB7A SLC25A13 CCNE1 GPR153 MYLK GDF6 HIVEP2 VEGFA S100A4 CHAC1 ROBO3 KCNG1 POLR1G ACTA2 E2F6 ADAP1 KLF2 HDAC9

Column: mmc6.xlsx-A_H3K4me3_subsets_ESFnor-hyp-DiffBind_UP_ESFnor_hyp_41; mmc5.xlsx-E_4_lists_ESF_ESFhyp_TPM2cut-DiffBind_UP_ESFnor_hyp_41
Genes (41): MN1 KCNG1 SERPINE2 KCTD15 MAST4 F2RL1 FMNL1 MGAT3 CRLF1 RHOU SLIT3 CAMK1D CALB2 KCTD1 HDAC9 PRR15 PLXDC2 AK4 GDF6 PPM1H TBC1D30 ALDH5A1 ASNS TMEM132B ITGA11 FZD8 ADRA2A NRG1 INHBB TGFBI ST6GAL1 CDH6 PPFIA4 VLDLR ASTN2 ADRA2C ADM2 SLC22A15 PALM PLXNA2 RARRES2

Column: mmc6.xlsx-A_H3K4me3_subsets_ESFnor-hyp-Compression_ESFnor_hyp_104; mmc5.xlsx-E_4_lists_ESF_ESFhyp_TPM2cut-Compression_ESFnor_hyp_104
Genes (104): FOXL2 PCDH7 MBNL1 NEDD4 PTX3 IFRD1 PLIN2 RGCC TNFRSF19 CCL2 KIFAP3 ANKIB1 NCEH1 FOXN3 TM4SF1 NECTIN3 SGIP1 PVR JMJD1C OSGIN2 SCFD2 MAP3K5 BUB3 FGF7 ZNF395 VGLL3 MTUS1 ETNK1 APOL6 SULF1 ERLIN1 TFPI2 MLLT3 PIAS1 NPAT H3-3B DNAJB1 ZBTB38 SSTR1 TNFRSF11B CCDC88A CDK1 MYBL1 GBP4 MAML3 RERE KCNK2 EEFSEC TMEM184B SLC25A37 SYNPO2 PELI1 TFPI HERC4 SMAD9 ZNF438 LRRN4CL SERPINB2 MAPK10 VMP1 CUX1 ATP2A2 EPS8 IFI16 LPAR1 PHLDA1 VEZF1 CCDC14 YEATS2 SAMD4A ATP10A PDE5A AHI1 TCF12 PRKCA GRIA1 ANXA1 WDR26 SEMA3A NPTX1 ARID1B STK17A LRRFIP2 LYST RAB32 FMN2 HAND2 OGFRL1 CHSY1 UBE2K PTGER4 HNRNPH1 COL3A1 TOB1 HMGB2 SOCS2 CTSC CPED1 USP25 SRGN TRPC4 DR1 PMAIP1 CPEB2

Column: mmc6.xlsx-A_H3K4me3_subsets_ESFnor-hyp-DiffBindDOWN_ESFnor_hyp_1762; mmc5.xlsx-E_4_lists_ESF_ESFhyp_TPM2cut-DiffBindDOWN_ESFnor_hyp_1762
Genes (1759): LAPTM4A ZNF76 OSMR SRFBP1 PGAP2 CRTC2 PRRC2C ATP2A2 ITPRIP LAMTOR1 FANCI TBC1D15 DCXR UBE2Z TSPYL2 TMEM205 TNRC6A HIPK3 COL8A1 ATR ARNT SCAF11 COMMD4 SOCS4 CD164 TRPC4AP PITPNB TOMM20 RPLP1 CDC27 TRIP12 ZFAND5 LMAN2 KLF6 DCP2 MOSPD3 ST13 NIT1 DUS3L TM4SF1 RPL37 CNOT7 VDAC2 DAD1 RPS27 P2RX4 VCPIP1 ZNF789 MMADHC TRIB1 PPP4C CDC25A DNMBP AMD1 RBM18 SLTM OGDH STK40 UACA MINDY1 ZBTB3 INTS2 RPL29 WASHC5 PNO1 ZKSCAN1 PAK2 HACD2 ASXL2 JUNB PSMA4 IER2 SDF2 ACAD9 MAGOHB UBR2 CEP97 MAPKBP1 RRM1 VEZF1 AKAP11 PPP1CB CITED2 LUC7L TIGD6 RNF44 LSG1 LSM10 BLZF1 TBK1 PLSCR1 ARPC5 TIA1 PCDHGC3 ALKBH6 STAMBPL1 TMEM214 ING1 GINM1 CEBPB CTDNEP1 G2E3 ZNF235 SSR3 WDR6 CCAR1 RAB1A PPP4R2 MTRFR DNA2 MED1 COPG1 SCAF8 SLC50A1 GTF3C1 MLLT11 NOL3 AP4S1 H1-2 XIAP RLIM HNRNPC NFATC4 YIPF5 ERCC6L2 TNFRSF10D MTO1 DERL1 AAGAB GOLGA5 ZNF397 ZNF576 SNAPIN COL5A3 EIF1 NR1D1 ARSK STX4 ALDH9A1 NDUFB11 HNRNPA1 DNAJA1 CDC42 HAUS1 SRSF1 TMEM120B NABP1 LCLAT1 CYP20A1 NRDC SAT1 RNPC3 ENTPD4 RBM7 LDLR MDM4 SMNDC1 RP2 ERAP1 UBL3 JOSD1 KDM5A MAFF AIMP2 NPAT CZIB DNAJC27 CEP55 MTCH2 NFIL3 ELOB ZNF441 ADAMTS5 VPS26A DLST CHD3 PJA2 MYOF DHFR2 CASC3 TAF13 ANKRD40 RPL35A ALG8 ATP2B4 PSMB4 RBM39 NUP160 ZDHHC7 XPO6 COPB2 MIER1 H3-3B TMEM59 PRKAG1 SUCO GLYCTK RAI1 SLC25A44 POLR3A SRRD EEF1A1 ZNF34 SNRNP27 CCT8 RSAD1 ZC3H4 ATXN2L KCNK2 IFNAR1 FASTKD4 TMEM230 TM9SF4 PRR13 KLF9 PCM1 RPS4X FUBP1 EIF3I RALBP1 RAD23A PPP1R10 GLUD1 AP5Z1 ZBED8 PPP1R15B CPT2 EIF2S1 SPCS2 MEF2D CNBP STARD9 GEM JAGN1 CAMK2D ATG2A STAMBP ING4 PNRC1 SEPHS2 PTPN1 ZNF706 AP1G1 OSCP1 SRP14 UQCC6 OTUD5 TRAPPC1 S100A6 RAB1B ISOC2 PRKAR1A DDX6 TMOD3 HSPB6 SIDT2 ZNF428 RHOQ SMG9 CTTNBP2NL RPS24 STK11IP VPS45 RPS3A ZFP36L1 GABPB2 TTC32 CALR NCKAP1 CLCC1 BIRC6 MNT RSPRY1 C11orf24 ASPSCR1 AFG3L2 LAYN TP53INP2 BTG1 IPO9 ZFYVE16 NRAS HNRNPUL1 ARHGEF12 RPL23A XBP1 FGGY SEH1L RELB PIGV HSPH1 NLGN1 MRPL14 RNF114 GPX1 IWS1 FRMD8 IPO7 MRFAP1 ZNF784 CLCN3 KIF20A SLC25A16 HNRNPH2 MRPL27 COQ10A RBM3 MASP1 ATP5MC1 SRP72 DBF4B PSMD9 NDC80 COQ10B ERAP2 LTV1 PRPF38A DUSP10 PCIF1 RNF121 TMSB4X TP53BP2 PIGP TMED10 MAP3K6 CYSTM1 CALM3 TRAF4 BTN3A3 MAP3K5 FAM131A GPATCH3 TRA2A KDELR1 RBM43 ZZZ3 UCHL3 UBXN6 RBSN PICALM CISD2 PRMT5 PABPN1 NCOA7 RPS14 HNRNPK GTF2E1 ZNF770 NMI ZBTB26 TTC1 FTL PHF11 EEF1AKMT2 PRMT1 WDR75 PPP1R15A STARD10 UBR5 PAICS NID2 CCDC88A CC2D1B RAD54L PPFIBP1 GLMN BRD2 MTHFSD MOK HNRNPU OSBPL11 CDC42EP2 APH1A BAG1 ARF4 TRMT5 RPL26L1 ITPRID2 LACTB SRSF4 HP1BP3 CTSC FGF7 PDCD6IP COL6A3 IFIT5 S1PR2 UBE2V2 CACYBP MSL3 FER CNOT1 FUS ISCA2 MAP1A PPM1D HMGB2 CDK17 CERS5 RBX1 KPTN TUBD1 ARF6 CCNT2 AP2A1 CREB3 DIAPH3 SRPRA TXN2 DOHH YWHAE DCBLD2 IFI35 RNF11 TYW2 RELA TRAF3IP2 SFPQ TRIM22 PSMA5 GLRX TRDMT1 ATP1B3 NAA25 TMEM39B RAP2A ISG20L2 ISG15 CREB1 UBB RPS11 TLE4 LSM5 TMEM208 CDADC1 SNRPD1 TOMM40 CENPH KDM4A CHCHD5 NFYA RAB35 KANSL2 NARS1 POLA2 TRIM8 BLM PSAP ANGPTL2 PALS1 CEP70 ISY1 SPG21 USP47 SLC25A28 NDUFS8 HSCB IFT172 TMEM87B GMFB RGCC RPS23 ELL DDX19A PPWD1 MBD3 WDR74 PRKAA1 TMED1 EIF3D KLHL27 DDX52 CTSK SRRT KIF14 EAPP GTF2F1 RPS15 SMARCD1 TUBA1A CCNL1 KAT5 USP11 RDH11 MAPRE1 APEX1 VAMP4 POP7 H1-0 USP9X VPS37B ABI3BP HNRNPL GOLGB1 SECISBP2 CDK16 EEA1 ZNHIT6 PUM1 SRSF6 GNL3L RBM6 FBXO46 DEDD2 USP36 RPL32 SCFD1 RRM2B N4BP2L2 OAZ2 ENAH ATP6V0E1 GGCX DUSP3 KGD4 SLC25A17 DDX39A USP1 C5orf15 DONSON ACTR1A SLC9A8 AARS1 MIEN1 SPAG9 MEA1 RNF168 ARCN1 LIMK2 PABPC4 USO1 RBFOX2 KATNAL1 CDV3 ABHD10 MICU1 LPAR1 FNBP4 MTF2 NDUFV2 DUS4L SOCS3 CALM2 GSS AP2S1 EFHC1 ZBTB2 ZCCHC7 OSTC MTCH1 BCAS3 RPL19 BROX PPIG RPAP1 EIF4A1 ITPR2 RPS2 MAP3K2 DPF2 ANTXR1 AIMP1 KIF5B MAPK1 IRF2BP2 SOS1 AHCYL1 PLEKHA4 NCAPH TRAPPC6B MAP3K13 RPS27L GLE1 BBS12 RAB3A PPIL4 TINF2 ATG10 BLOC1S2 GTF2F2 NFKBIE NECAP1 PTPN13 C6orf62 HAT1 NOC3L HBP1 MEX3A PPP2R1A TRIP11 AARSD1 PTGER4 ATRX UGDH MTRF1 LUM MR1 EMILIN2 CALCOCO2 HSPA4 CLPTM1 PSMC3IP PLIN3 SOCS2 RPS9 CYB5R1 TBC1D22B RNF41 WWP2 FNDC3A SYVN1 COX8A EID1 STAT3 CUL5 GTF2B NUDT4 GTF3C6 MRPL44 SLC2A3 RPL9 ODC1 MRPS21 ZNF839 PSMB6 TIMM44 UBE2H TSC22D2 WASF2 TNPO2 VARS1 H2BC12 CENPM TEFM DCN PPP1R8 CCDC28B POU6F1 ERCC1 GNPNAT1 GRPEL2 LETMD1 ZBED6 ANKRA2 AZI2 SLC17A5 TRNAU1AP B3GALNT2 FNIP1 METTL16 UBE2B SNRPG TIMM17B RPP40 PTAR1 BTN3A1 SMARCAD1 ENSA FAF2 MRM3 TMEM138 VAPA ANXA5 GK SAV1 APOL6 DYNLRB1 MDH2 FDPS HNRNPR CCDC15 SYF2 MPV17L2 SAT2 RAB40C PHB2 TARDBP MSL2 ABCD3 PGS1 RFC3 ETAA1 RPL22L1 MANBAL ARF3 RNF213 NDUFAF1 EIF6 CEP170 GPR107 SYAP1 RBM23 TMEM106A HNRNPUL2 FOS TCF25 TIAL1 RAB3GAP1 PRMT9 MGST3 SLC71A1 DDX27 ARL2BP TNFRSF19 SETDB1 CAMLG RPL12 CREBRF NPC1 SLC25A3 CIP2A SWAP70 EEF1B2 CDC23 EIF5 NOP53 RCBTB2 HIKESHI DHX30 SULF1 DYNC2I2 RIT1 ZNF473 PPCDC RPL18 HSDL2 ICE2 H6PD CDC5L DSTYK UFD1 GANAB TBC1D25 MRPS28 CLTC PSMG1 NOL11 LYRM2 RC3H2 TCERG1 CCNI GMNN DDIT3 ATXN7L3 TOB1 GPATCH8 PRDX3 KLHL22 MLEC EYA3 XRN1 AP5S1 SP1 CRY2 NEURL4 ATF4 PBXIP1 TMEM87A HSPA8 MTMR2 BCL2L1 MAPKAPK2 MRPL42 RBM5 RAD23B RETSAT BZW1 ENTPD5 RAD51AP1 NFKBIB NFE2L1 WBP4 ATF1 SRSF3 HLA-E CORO1C PDK2 SERTAD1 RPL23 YWHAZ GBE1 UTP18 SENP7 ZSCAN21 COL12A1 B4GALT3 SF3B3 ECHDC1 EGR1 TMUB2 ABCF1 AIFM1 NFX1 COPS3 DELE1 AP3M1 UBE2K ZNF512 VCL ZSWIM1 FRA10AC1 THAP7 SUPV3L1 DOLPP1 L3MBTL2 PIP5K1A MEPCE KIF9 BAP1 MDM2 MRPS23 ASTE1 PEX13 SLC25A19 THRAP3 BTN2A2 RBL1 MRFAP1L1 EXOSC8 USP33 MECP2 CBX1 ATG16L2 SGTA CYCS VPS33A NASP PCBP1 PRKD2 KIF20B RNH1 TRIM13 KRR1 SEC23B VAMP1 RBM12B RAB7A ZHX1 PCF11 PCNX4 SF3A1 ZBED5 SDC4 PRC1 TFE3 NPM1 CAPNS1 CCNH DLGAP5 PSMD4 SRSF7 PDLIM4 PNRC2 CNPY2 NME6 RIC8B PKNOX1 PLK4 FEM1C DHX34 SFR1 GOLPH3L NTAQ1 GRWD1 OXSR1 ULK4 ZC3H12C DDX21 RNF13 CNOT8 POLRMT MTF1 STAT1 CDK12 ARL3 MTHFD1L MASTL H2AC6 BAG3 RAD51B CENPF HSP90AB1 TPD52L2 APOL2 INAFM1 NPRL3 RAF1 GABARAPL1 PAFAH1B1 EIF4H SAR1B DENND5A HNRNPA0 ZKSCAN5 UBE2N SMU1 SMC3 TTC27 PSMD11 TMTC3 EED IFT81 MRPL51 PPARD LRP6 COPS4 CHIC2 DRG1 PDHX MPLKIP RBM8A DCAF11 VPS18 ACTR2 TTBK2 TAF7 TUBB SIN3A BCL6 ATP5F1B BRPF3 TRMT1L COL3A1 RPS18 SLC35A2 TMEM267 MAP2K3 SWI5 FAH STXBP3 CCNT1 IBTK DNAJB2 PRRC2A ALKBH7 TMF1 DHX29 BANF1 ZNF140 RRAGC ING3 ARHGAP17 RLF ADAMTS1 RPL7L1 RABGGTA RAB8B MAT2B POGZ SNRPC SRP54 SMARCE1 LMAN2L RCOR1 PLAUR ANKLE2 PPP2R3C HELLS PCNP SLC35A4 POLR2K CSRNP2 RFX1 PPIF SNRPA1 TATDN3 NICN1 WSB1 DYNC2LI1 UBXN4 HCCS DYNC1H1 PHF20 RBM22 TMEM237 WIPI1 HNRNPF JAK2 TRMO HEXIM1 ELP6 RERE AKR1A1 DAPK3 PSMD7 POLR2J3 RRAS PGRMC2 NUCB1 MRPL13 ZDHHC5 IDE MED13 TRIM56 PPIL1 STRAP CWC22 USP3 RPL13 CAP1 CCN1 PPP1R12B TAX1BP3 ZCCHC8 ACBD6 NUFIP2 PRMT2 DCTN2 TRMT10C KCTD9 PLPP5 GET1 PTBP3 MAD2L1 DCTN4 STAM2 ANKRD13A ARL2 RPL35 CNOT4 GMEB1 TIPRL DGUOK RAD9A PPID RPL13A RAP1B EXOSC2 SPATS2 DNAJB1 FTH1 NQO1 PSMB10 PARVA TBC1D16 FBF1 GGA1 EPM2AIP1 SCAMP2 CREBL2 RNF181 UPF3A CCT4 MMS19 TOB2 PEX16 ITPKC NOP58 YY1AP1 GTF2H1 PIGK RAB23 MCL1 CBR3 U2AF2 MRPL2 FGFR1OP2 AURKB AVPI1 UBE2A CD44 ASF1B LSM4 UBXN2A DHX8 KIFBP ANAPC13 TDP1 BCLAF1 KPNB1 KCTD2 PSMB5 ZCCHC10 USP48 HYI RPL3 KHDRBS1 PCDH18 MED18 CRADD PTPN14 STMP1 TMEM60 CENPL NVL ESPL1 KAT7 BAG2 U2AF1 TTPAL CSNK1D DCP1A UVSSA AKT2 NFKBIZ NARS2 ZDHHC17 ZFP36 NOLC1 SLC44A2 CCDC167 MRPL4 SRP9 HIBADH DPP9 RPS19 SMARCB1 TBC1D2 HDAC6 PPM1K NAT10 SLC7A6 H3-3A CLIC1 PITRM1 RPLP2 SLC38A2 CBY1 EIF5A IKZF4 RPRD1B RABGAP1 SYPL1 DDX20 LGALS1 EEF2 PSMD12 TUBA1B SPPL2A PTRHD1 POLR3E RNFT1 RPS6 TMSB10 GFPT1 TPT1 DDX50 RIF1 TRIM41 ZNF672 MRPS10 TOP2A ATP5PO LZTS2 ATP5MC2 TIMM9 SGIP1 INTS4 TAF8 WBP2 ZBED11 HSPA9 XPO1 PAPPA SRPX2 CHMP4A RPL5 ARFGAP2 NOP10 RPL7A NCEH1 DHX36 GCC2 PHACTR4 UBP1 SEMA3A CCDC14 GNG11 MED21 SENP6 TSEN15 NRBP1 ATP6V1F GTF2E2 IFT38 PSEN1 GOSR1 RPL27 GPX8 TFG RBBP4 RNF170 RPA2 SYNCRIP ZNF564 INIP DGKH TPMT TNFAIP8 NAP1L1 ZNF79 YWHAQ EP300 DPH1 DDB2 NGRN NUCKS1 ABL1 RIOK3 ATP6V1G1 KIF2C GNG5 CTR9 BAX TAF2 ASPH EIF4E BTAF1 COL1A2 CDC42BPA ADAM10 ZNF326 TMEM41B LDB1 WDR19 STMN1 ATG101 DIMT1 RNF185 HAX1 SRR DUSP6 GPN3 CIC ZNF414 GBF1 PABPC1 NFKB2 FBRS EMC4 RPL24 RBMX SRSF10 EIF4B UGP2 PAFAH1B2 NUCB2 RUFY2 SUZ12 SNX1 CDK19 TMED5 EPC1 JUN SPRYD4 ZNF226 NUFIP1 SPATA2 CHP1 LCMT2 UBE2M POLR3B ACTR10 PPP1R37 HLA-C TSG101 RBM15 USE1 NAPA POLE3 ATF5 NR4A2 HMBS ARRDC3 YEATS4 UQCRC2 COX14 SAP18 RPN2 MSL1 RPS16 COX6B1 HERC4 CUTA ZNF263 TP53RK CD63 MFAP1 ZNF580 RPL6 APPL2 PSRC1 EIF2AK4 DTL SART1 DCAF7 LARP7 STIL MAP4 SNAI2 RAC1 P4HA1 STT3A GMCL1 MARCKS HIP1 SCYL2 GPATCH4 MRPL48 HMGN4 GTF2A1 SLC22A4 RPL39 ETFRF1 ANXA7 CLASRP ECD PAN2 TAF1B MED8 HES4 VEZT SEC24C EIF2S2 ARPC3 PSMA3 TIMELESS CREM RPL10A RPF2 GATA2 SERINC3 FEN1 LIMA1 SIRT4 CNTRL EMP1 BIRC2 COL5A2 PGLS PTGES3 UBR1 IQGAP1 TRAPPC3 TM2D1 DHDDS CEP135 MTHFD1 DYNC1I2 SNRPB DDX39B SEC61A1 EIF2S3 CDC50A RPL21 TRMT10A PIP4K2B SF3B1 DDX5 CSNK1A1 RHNO1 GATAD2A MINK1 TFB1M DNAJB12 ROCK1 CKAP2 RPN1 NONO WBP11 PHTF1 PPIA BTBD9 AP4E1 RAB10 PVR PGAP1 TFCP2 SPOP RNF141 THAP8 SEC61A2 MRTFA RMP64 CCL2 SNX15 FBXO38 EIF4G2 ECT2 HSPA5 DEDD CAMSAP2 HINFP NBPF3 SERTAD3 UBE4B SSH1 SERTAD2 RRP36 IP6K1 GORASP2 SKP1 POC1A TNFRSF11B CDCA3 YIPF4 NECTIN2 PSMB7 QRICH1 DHPS ADM ENDOV PCID2 GEMIN2 LUC7L3 KNL1 FASTKD5 TRERF1 ATXN3 GINS1 HSF1 ZRANB2 GFOD2 ZNF513 COX19 CDK2 SLC35E3 ZC3H7A HMG20B ARHGAP18 DRAM1 SUGT1 TMX1 CHMP1B ILF2 RWDD1 SNRPA BPHL NAP1L5 ZNF274 ZNF846 DDI2 TXNDC12 PPRC1 ZNF653 TXLNA SLC20A1 CCDC90B CFLAR PAIP2 ADAMTS6 AEN PMAIP1 STAT2 ATP6V0A1 WARS2 HECTD1 ANGPT1 CDT1 LRCH3 SDHC MMAA ARID5B ZBTB5 CCDC61 ZNF655 OSR2 BTN2A1 URM1 NDUFS5 YIF1A UFSP2 RAB33B KRT19 PSMC6 ZC3H15 DYNLT1 TBCE PSMD2 GTPBP2 DESI1 CHEK1 ELF2 CDKN2D TSPYL1 DIS3 FNDC3B PSMD3 COQ7 RPS27A TENT2 CLPB MTX1 NFU1 RPL34 WIPF2 LRP10 REL DUSP16 CHMP4B RABEPK POLR1B DNTTIP2 VPS35L ATG7 PSPC1 TARBP2 SBNO2 DENR RAB11B CAMK1G BDH2 PRPF38B ARMH3 MTIF2 OGA B2M SIK2 SGF29 TMEM67 LRWD1 IFIT3 TRMT13 BTN3A2 XRCC5 TAB1 TIMM17A ATP10D CHRAC1 DPYD RO60 CDC42EP4 RRP12 THAP1 LATS1 TDP2 NDUFB4 DCAF4 SF1 SFXN3 CLK1 ELK4 TMEM45A HNRNPD NOAZFP PSMB1 MYL6 EIF3A CCT2 CCDC107 ATAD3A PRPF8 BTF3 RPF1 EIF4A3 MYL12B RBFA PML ITGB1BP1 IFT88 CLPX ZNF615 MICOS13 ENTPD7 ASPHD1 RPL26 PSMC3 RPS26 RIOK2 ZNF791 POMP RPL31 MICA HLA-B CHAF1A TBCC VIM PHC3 GBA1 CREB3L2 KITLG LIN54 NUDT12 LIG3 SEC11A METAP1D CNPY3 TTC8 ZSCAN2 PSME4 ASNSD1 DYNC2H1 KPNA6 UTP6 MSANTD3 STOM PCBD2 ZNF384 RPS10 SLC60A2 HMGN2 MRPL1 POLR3D RPS8 DUSP5 RCC1L SRRM2 MYL12A FIP1L1 MAPK8IP3 VPS4B RAB21 NOP2 RGL2 NLRC5 PSMB2 METTL14 TRIM45 SOS2 EIF2D TOMM70 PCLAF CYB5B CTBS TRIM69 MAGT1 RPL11 CPED1 COQ6 CCNB2 CALU CEP85 ZNF81 HNRNPA3 TOPORS ZC3HC1 USP8 FUBP3 TXN DAZAP2 SOCS5 TARS2 THUMPD3 DDX3X TAF1 SDR39U1 MAT2A USPL1 RPRD1A LMBR1L EZH1 DIPK1A HSP90B1 CLTA YY1 FLT3LG CNOT9 POLH GTF2I PPP6R3 LSM3 KPNA1 INO80 ARAF GORAB HNRNPA2B1 NSUN4 STK17A ANKRD54 MCRS1 PAF1 KAT6B MYADM RBM4B SP100 L3HYPDH ESCO1 BCL10 BLOC1S3 KLF11 UBE2T UBAP1 ODR4 HECTD2 DDX24 SMARCC1 RNF157 ZNF335 RBM12 MORF4L2 HDAC5 CACNB3 DNAJA3 CDC7 INTS5 NKTR RICTOR NFAT5 VPS39 RRN3 HDAC1 CYB5D2 AIG1 UBE2S MELK RPS6KB2 SPCS1 ELK1 TBC1D23 DLC1 PFDN1 TYK2 COL6A1 DR1 AMOTL2 RPL27A LRIG2 TCEAL9 JUND FDXR GPRC5A GTF3C3 EIF4A2 SRGN ZNF438 IDI1 PPP2R1B ANP32E GULP1 ALS2 COPS8 SPRY4 BBLN ANAPC7 RIPK2 TRA2B RPS3 SRSF11 ASXL1 ECH1 YWHAG PSMD8 RPS15A UBC DSTN FAM234A HUWE1 PSMD1 DSN1 SETD1A MAN2A1 GOLM2 ASH2L RPLP0 SLC25A22 RHBDD1 ATG3 CRLF3 POLB WEE1 BUB1B MRPL33 TMEM69 NUP85 RAB9A USP49 KPNA2 BIN3 CBLB

Column: mmc6.xlsx-A_H3K4me3_subsets_ESFnor-hyp-ESF_RNAseq_hypoxiaUP
Genes (1148): PRELID3A TRAM1 LARP7 NUDT19 MEDAG GALNT3 CAV1 PEX39 LDHA RPS27L MCUB AZI2 LRRC8D SERTAD4 EGF ADO EDN1 RHPN2 DUSP19 GIPC1 COMTD1 SLC6A9 PLCB1 PTTG1 PTH1R FADS3 CAVIN1 SH2D4A NUDT18 SAC3D1 KSR1 ESM1 HOXA7 CCDC124 CCDC122 DNAJB13 FZD2 CAV2 PPP1R3G RPL36 JUND ZBED11 ZSCAN18 BICRA TSHZ1 PPAN CHAC1 DCXR TAGLN2 BBLN COL11A1 MAP6D1 GAS6 KRT7 UGP2 COL16A1 ZNF787 HLA-C UAP1 WWC2 SSBP1 ENO1 TMEM267 ALPK2 OST4 ADAM12 KCTD16 MAZ MANSC1 COX5A TUBB2A RPL35 FADD ERCC6 IER5L C8orf76 TES PDK1 ZC3H3 NHSL3 ANGPT1 RBIS NACAD SGO1 ZNF575 RPL14 HCLS1 EPHB2 NACC1 TAFA5 ATP10A PDGFA TMEM256 PRXL2C RUSC2 GAPDH PHYHIP EVA1A MTCL1 NEXN PADI1 MYL12A TMED1 TOMM22 PXMP2 IGFBP3 RPL27A PHLDB2 BSG HAPLN3 ZNF224 CDH6 PAPPA2 RRS1 NDUFB7 PSPH LARP6 SAMD1 KLF7 HTR1D ARRDC4 ARV1 TP53I3 BNIP3L PLK2 SLC1A4 CCIN ARL4D ATP5MK ANKRD37 OSBPL10 TCEAL3 SLC2A1 SLC46A3 MT1E TNFSF12 ZBTB7A HCFC1R1 ZNF219 CHLSN MRPS33 MUC1 FGF2 LOX MORF4L2 PRELID2 GEMIN7 PTRH1 NDUFS4 PFN2 SPRYD7 RNF41 RRAS2 RHOD COXFA4L2 WWP2 DOK3 NUAK1 IL12A PLOD2 SFT2D3 RDH10 GCNT1 SERPINB7 COBLL1 ADM2 ADAP1 ENDOG VEGFA PRKAR1B ZNF865 CDH4 PLOD1 CEBPD EHD1 GABARAPL1 SLC30A1 IFI6 PRELP PLEKHA7 TMEM52B VGLL3 PPA1 FHDC1 PRRX2 TSLIG1 MYC C4orf33 UBE2N SLC31A2 CHST15 ADGRA2 HSPA2 RPLP1 SLC35A3 CDKN1B SP140L COX17 RWDD1 PGAM1 MRPL4 UROS RPL38 TSR3 EHD2 GLTP SF3A2 CPTP PGM1 MAP1B MCRIP2 CRYAB GMDS NGF TMEM14A OIP5 MOCS2 GPC1 JMJD8 CCDC107 NHP2 EXTL1 METRNL PCBD1 SMCO4 KCTD6 SPSB3 CELSR2 MFAP3L PHLDA3 KIFC2 SCHIP1 IGF1 CCZ1 ZNF428 FERMT2 H1-10 OSR2 MNS1 SYTL2 INKA1 MAMDC4 MTHFS CUEDC1 ATP5MG LHX9 TSPO POSTN GFRA1 PRUNE2 ACTN4 TUBA1B SDR39U1 SLC2A4RG COX5B DDX20 KRT10 NALCN RILP AMOT TCTA ZNF365 CMKLR2 COX16 DKK1 PSMC3IP KIF7 OLFML3 ALDH5A1 CPA4 CISD3 AKT1S1 EGFL7 SYNPO SERPINH1 BNIP3 RFXAP IRF2BP1 FST FBN1 CCDC85B DBN1 HOXD9 GNA11 ECM2 GAS2L1 PSG5 FBXO46 PYCR1 PTX3 ADISSP PRELID1 CDA ATOH8 SENP3 PHPT1 EGR2 ETFRF1 ADCY7 ASS1 MRPL1 BHLHE40 NR2F2 MAP3K14 AVPI1 DNAJC11 OXTR METTL26 ALDOC CLTB C1orf198 WNT2 INHBB PLPP1 NDUFB8 ZNHIT2 MRPL33 TCEAL1 PPP1R3C ID4 COX8A STYK1 PRPS1 PSAT1 GLIS2 B4GALNT4 DEXI YDJC NDUFAF2 CYB5R3 PPP1R35 CABYR RELL2 ZNF579 CASKIN2 TIGD7 GGACT DPYSL4 SLC25A19 YEATS4 LMO7 MED4 LMNTD2 SLC16A3 NNMT HSPB8 FOXP4 LDLRAP1 SLC7A5 TMEM177 FSTL1 LHPP GNG5 WNK4 ULBP1 ZYX GOLGA8A RBM24 LSM1 ZFPM1 CCDC24 MFAP5 CCDC102A C12orf75 PYROXD1 JPT1 SELENOW ZNF703 SLIT3 STXBP6 ASPN TMEM14B HIGD2A PTS PPID ASNS GCAT EFEMP1 STK39 ARL8A ZFPL1 AIMP2 LOXL1 NXPH4 SCN9A BOK RMDN2 TP53I11 C1orf53 HSPG2 MTPN PLEKHA2 DNAJB4 NDUFC1 PDLIM7 FHL2 ARHGEF37 KLF4 DSTN ENC1 IQCJ-SCHIP1 COA6 CCDC85C CCDC86 HOXA11 SMURF2 TRIB3 HHAT ALDH2 CSRP1 FBXO6 ZNF22 RPS25 UQCC5 PEA15 RBM42 CREB3L1 MT2A MPDU1 XAF1 MRGPRF MYL12B FHL3 ELAPOR1 PLXDC1 MTRES1 EMC6 NDFIP2 RGS19 HSPB6 KLF5 AMOTL2 SH3RF2 PIR KLF2 BDNF CKB DYSF LSM4 EEF1AKMT2 NEK7 JUN TSC22D2 COQ2 C15orf61 MYPOP SMYD2 THY1 ASIC1 SPARC PKMYT1 DCLK2 ODC1 SMARCD3 RHOB RAMP2 PXDC1 HSPB7 FSTL3 ATP5IF1 SNAP23 RPE MACROH2A2 PABPC4L LIMA1 CD320 PEAR1 HDDC3 TMEM160 CSTB JAM2 KCTD11 PRSS23 CTIF MAK16 EBPL FNDC5 VASP MRPL12 JADE1 VLDLR HIC1 PAXX TMUB1 RIOX2 SGMS1 HSPB1 NOS3 MN1 IL7R HAX1 AS3MT CCN1 SMAP1 NLK SH2D5 PIM1 SAPCD2 PPP1R13L PDLIM2 FKBP3 JPH2 FBXL22 TENT5B PIP5K1A GDF6 KDELR3 ADAMTSL5 CEP15 AOPEP ZNF804A DISP2 SPINT2 NUAK2 TRIQK MRPS18A CPEB2 SCAF1 SMAD6 IFIT1 PHGDH H4C8 SYNGR2 ATP6V0E2 TPM2 TMEM237 SRM RNF208 STING1 ZBED3 ANXA3 ZNHIT1 NTN4 EDIL3 RGS7 PFKP MBNL1 AK1 PARD3B CCDC34 UCHL1 MGAT3 SOX12 TRMT9B KIF17 PODN MATN2 PAWR CYRIB SKP2 GPRC5A SGMS2 KBTBD4 LAGE3 RPS6KA4 ZNF668 MSX1 GPI GDPD5 HUNK ZNF93 MIF COXFA4 BGN ADSS1 ZNF770 SIX5 S100A4 PPME1 FAM89B FOXC2 PDE1C TCEA3 F3 SEMA3D ARHGEF4 GPT2 CRABP2 ADAMTSL4 SEMA3C SELPLG CHPF RPS27A COLGALT2 LSM5 MIX23 CRIM1 EPN1 AP3S1 APBB1IP H1-2 PHLDB3 EPHA4 SEC22B BUD31 ABLIM1 CTH MAFK HOXB7 RTKN2 NRXN3 MGAT2 SERPINE2 ACTA2 NUPR1 PPP1R16A BBOF1 CHSY3 LRATD1 UQCC3 TSPOAP1 TRMT61A TUBB6 EFHD1 DTWD2 PLXNB3 CD55 YIF1B INTU TGFB1I1 LBH LRFN4 RPL36A SORBS3 NTF3 MATN3 DHRS13 IPPK BBS5 TIMP3 NIPAL3 SEC61G CDC42EP1 RHOU NEGR1 ETV6 ID1 HOXD3 IRS2 MINDY2 CACTIN LMOD1 TPM1 RSU1 RARRES2 MAMDC2 FAIM PLCD3 UBA7 PRDX1 COX20 NXN HOXA10 GLI1 LGALSL ZNF628 RNF212 TSPAN2 STEAP3 SLC38A5 ZDHHC12 HMGN2 SPART PRR5 TNFSF4 PIK3R1 PPCS SH3BP5 SNAPC1 VCF1 TXNDC17 NPR1 GPR146 DDIT4 VKORC1 DTD2 HAND2 PRMT2IP SPAG4 RPS21 PKP4 KRT19 GADD45B PLAAT3 PRSS12 SIGIRR ADRA2A EIF4EBP1 BCDIN3D PIAS3 ACTB CNN2 SASS6 CNTN3 BAG2 PDLIM1 NIPSNAP3A SLC22A15 CHD1L ACOX2 MB21D2 BBIP1 WTIP MIDN CCDC28B PPDPF TRIM6 CRIP2 KAZALD1 ADAMTS7 SHB ACTG2 RPP40 TNFSF18 PROSER2 MCAM INA FAM162A STX12 SAMD10 NF2 SMN2 FGF1 GPR155 ENO2 H2AX NRBF2 SGPP1 CERS2 PLCB4 SUGCT ARHGDIB MAMSTR PI16 PALM ILK C8orf58 ST6GALNAC5 DEPTOR AP1M2 GAL3ST4 EMX2 MTHFD2 KCNH1 PUSL1 SEL1L3 SYNPO2 DGCR6 CDKN2A DAAM2 TUBA1C PACSIN3 ATP5ME COL8A2 NOD1 TGFBR3L LRRC17 DUSP8 ZNF580 FAM216A ZNF593 CHN1 PEDS1 KAZN NOG TNFRSF12A MNMIP1 SGK1 SNRNP27 ADORA2B UQCRQ NREP STK38 OLR1 JOSD2 ANP32E WIZ TPD52L1 DUSP1 RASGRP3 FAM50B P4HA1 FTH1 DHRS4L2 DNAAF10 CDC42EP3 INTS13 PTMS TRABD2A GRPEL2 TRAF5 EZR NDUFAF8 EXOSC6 UCP3 CCDC80 RHOJ PFN1 KLF16 TMEM47 LIMS2 SNRPC CTXN1 COL1A1 RAMP1 RASSF3 ACTC1 ID3 MZT2B FNDC10 PRSS53 SPEG ATP5F1D DZIP3 TSEN15 PLGRKT SAMD11 ERBB3 PLEKHG3 GTF2A2 PITX2 FAM177A1 GBP2 KCNK6 CMBL NDRG1 SLC38A4 S100A10 LFNG JMJD4 SVIP ACYP2 MYLK INKA2 FDX2 TST PPP1R14A PGRMC2 INO80C ALDH1B1 RBM38 DLGAP4 THAP8 MPG RPUSD1 SALL4 KLHL3 SNX25 BOLA3 GCLM MRPL54 DARS1 PRKACA MEX3D MZT1 DES DDB2 PLBD1 ARHGDIA NEIL3 RPS19 C6orf132 PTRHD1 BCAM ID2 MXRA7 SLX9 C2CD3 TUBB VWA1 PHLDA2 ALKBH7 CORIN TGFBI CFL1 CCN2 FOXC1 LYSMD2 FGF9 LCTL KCTD15 KRT34 SNCG MKNK2 RAB5IF H2BC12 PPIB UCP2 MYL6 AK4 SCAND1 TPGS1 UBE2D4 SYDE1 SCP2 H2BC5 SLC25A4 WASHC3 ANKRD13A C11orf96 RASSF7 SERPINE1 SMS HCCS UBE2C SYNC SAP30 SLC25A33 TGM1 KCND3 HMGB2 ZNF629 SOCS1 CARMIL1 EBF1 CAP2 NCKAP5L CTU1 MARCKS MAP6 BRI3 CTF1 JHY NXNL2 ZCRB1 UBE2S PLP2 CRLF1 IRAG1 RASGRP1 VSIR CXXC5 CSF2RB PRR7 ITIH3 AMACR BAD CEBPG HMMR CD200 CLEC3B GCNT4 TPI1 TLCD2 MTLN PPIL1 CBX4 PRR5L ANAPC16 LMCD1 RNASET2 APLP1 CLMB PRR15 TAGLN MKX LIMK2 ZNF747 HNMT TMEM171 ANKRD12 RANGRF PINK1 FILIP1L AVEN ZNF414 CYP2U1 GLS PCK2 PDLIM5 COL5A1 LYRM9 DDT DNASE1L1 PDCL3 SLC4A3 ZNF205 KDM4B CAVIN3 PRKAG2 EPS8L2 PLPP7 PPFIA4 HOXA3 GBP1 COL4A1 RGS4 FZD7 CDC42EP5 CLIC3 DDAH1 TUBB4B SNTA1 ANK2 MYL9 TSPAN10 KCNE4 RNASE10 JDP2 GNPNAT1 PNPLA4 TMSB10 KRT18 CCDC81 HES6 ANAPC15 PIK3C2B GYS1 C1orf122 PAQR7 AOX1 LASP1 CALHM6 GTF2H5 KIRREL3 HS6ST1 HAPLN1 BASP1 POLR3G NPDC1 RASSF2 LOXL2 TMA7 NICOL1 CYCS CD248 TEAD4 ZNF337 ABI3BP QTMAN NUDT14 UGCG DNAJC15 CFAP300 RNF126 ACTG1 GALNT16 PIN1 GOPC KRT80 TNFSF9 TCEAL4 LAG3 TOX YWHAH HHIP IGFBP7 MGARP COMP MAPK11 ITGBL1 ALDOA NEDD9 LURAP1L DNAJC9 MRTFA EPHB3 CSRP2 HYI CORO6 PGK1 TUFT1 OSR1 BBC3 GJC2 CALD1 SDC3 AURKAIP1 PAICS FMNL1 MVB12B PTK2B ARL4A TCF7L2 CHCHD10 TAX1BP3 APOL1 EGLN1 PTGER1 LACTB2 ANXA2 STPG1 NPAS1 C12orf43 PKNOX2 COL4A2 B3GALT2 RBMS3 COPZ2 SLC7A6 NDUFV2 GATA6 CARD9 GADD45A ATG4C CLIC4 ALKBH5 SH3BGRL3 CNTNAP1 PIGP MT1X ARHGAP20 ANKRD1 LYPD6B PRICKLE1 NME1 PYGL MCU BST1 KMT5A IFI27L2 HEXIM2 PODNL1 PIP5KL1 SLC35A1 HACD1 TENM2 MRPL44 PADI2 IMPA2 CFAP410 LYPD6 PRSS35 SLC7A6OS OPCML CNN1 CDK15 OMA1 FNBP1 TSC22D3 POLR2L STAT4 H2AC6 RPL30 IFIT2 NFIX HBEGF NPW INHBE ZFP36 ZBTB18 BAIAP2 CFAP96 PRDX6 COTL1 OPN3 POLR1G SIAH1
